Paper: PMC10046911
Source: Rummagene, which extracts columns of genes from supplementary tables. Genes are given as human symbols even where the study used another organism, and not in the table's order.

Column: cells-12-00841.nxml--Molecular_Target
Caption: these new compounds represent potential therapeutic approaches against primary brain tumors (as highlighted in **Table 1**)  Summary of the main inhibitors of each molecular target, as reported in every preclinical articleCXCR4CXCL12CXCR2CXCL10, CCL2 and CCL11CCL5CCL2CCR5CXCR7CCR2CXCL11
Genes (9): CCL2 CCR5 CXCR2 CCR2 ACKR3 CXCL11 CXCR4 CXCL12 CCL5
